Paper: PMC10612308
Gene lists read by software from the paper's tables and supplementary files (Rummagene). Names were converted to human gene symbols, whatever the organism studied; row order is not kept.

Column: 13046_2023_2865_MOESM2_ESM.docx-1-gene
Caption: to the 2−ΔΔCT method. The primers used are listed in Additional file 1: Table **S2**  Supplementary Material 2
Genes (18): ARG1, CP, CPT1A, CYP27A1, DHCR7, EBP, FDFT1, GPX4, HMGCS1, HMOX1, IDI2, MRC1, MSMO1, NCOA4, SLC7A11, SQLE, STAT2, TMEM147

Column: 13046_2023_2865_MOESM2_ESM.docx-2-Antibody
Caption: to the 2−ΔΔCT method. The primers used are listed in Additional file 1: Table **S2**  Supplementary Material 2
Genes (19): ARG1, CD163, CP, CPT1A, CYP27A1, DHCR7, EBP, FDFT1, GPX4, HMGCS1, HMOX1, IDI2, MRC1, MSMO1, NCOA4, SLC7A11, SQLE, STAT2, TMEM147
